Gene lists read by software from the paper's tables and supplementary files (Rummagene). Names were converted to human gene symbols, whatever the organism studied; row order is not kept.

Genes (12): APOBEC3F APOBEC3G CCL3 CXCL8 HS3ST5 MDFIC PPIA RSF1 TARBP2 TNIP1 TOP2A VAPB
Column: pone.0118286.s004.xlsx-Sheet1-Unnamed_12

Genes (14): GTF2F1 GTF2F2 POLR2A POLR2B POLR2C POLR2D POLR2E POLR2F POLR2G POLR2H POLR2I POLR2J POLR2K POLR2L
Column: pone.0118286.s004.xlsx-Sheet1-Unnamed_14

Genes (73): ACP1 ACTB ACTG1 ACTN1 ACTN2 ACTN3 ACTN4 AFDN BAIAP2 CDC42 CDH1 CREBBP CSNK2A1 CSNK2A2 CSNK2B CTNNA1 CTNNA2 CTNNA3 CTNNB1 CTNND1 EGFR EP300 ERBB2 FARP2 FER FGFR1 FYN IGF1R INSR IQGAP1 LEF1 LMO7 MAP3K7 MAPK1 MAPK3 MET NECTIN1 NECTIN2 NECTIN3 NECTIN4 NLK PARD3 PTPN1 PTPN6 PTPRB PTPRF PTPRJ PTPRM RAC1 RAC2 RAC3 RHOA SMAD2 SMAD3 SMAD4 SNAI1 SNAI2 SORBS1 SRC SSX2IP TCF7 TCF7L1 TCF7L2 TGFBR1 TGFBR2 TJP1 VCL WAS WASF1 WASF2 WASF3 WASL YES1
Column: pone.0118286.s004.xlsx-Sheet1-Unnamed_16

Genes (6): CCDC39 CCDC40 DNAI1 DPCD OFD1 RFX3
Column: pone.0118286.s004.xlsx-Sheet1-Unnamed_18

Genes (105): ACTR3 AHI1 ALMS1 ARL13B ARL3 ARL6 ARMC3 ASAP1 AVIL B9D1 B9D2 BBIP1 BBS1 BBS10 BBS12 BBS2 BBS4 BBS5 BBS7 C10orf90 C2CD3 CBY1 CC2D2A CCDC40 CEP164 CEP290 CEP41 CEP97 CFAP221 CRB3 CSPP1 DNAAF3 DNAI2 DNAI3 DPCD DYNC2H1 DYNC2LI1 DZIP1 DZIP1L E2F4 FLNA FOXG1 FOXJ1 FUZ GSN IFT122 IFT140 IFT172 IFT20 IFT56 IFT88 INTU IQCB1 KIAA0586 KIF27 KIF3A LAMA5 MACIR MKKS MKS1 NEK1 NPHP3 OCRL ODAD2 ODF2 OFD1 ONECUT1 ONECUT2 PARVA PCM1 PCNT PKHD1 PLA2G3 POC1B PTPN23 RAB3IP RAB8A RFX3 RPGR RPGRIP1L RSPH4A RSPH9 SPAG16 SPMIP6 STK36 TBC1D7 TCTN1 TCTN2 TCTN3 TFF3 TMEM107 TMEM138 TMEM17 TMEM190 TMEM216 TMEM231 TMEM67 TTC8 TTLL3 UNC119B VANGL2 VHL WDR35 WWTR1 XPNPEP3
Column: pone.0118286.s004.xlsx-Sheet1-Unnamed_20

Genes (444): AASDH ABCG1 ACTR3B ADI1 AGBL4 AHI1 AIF1L ALDH1B1 ALDH9A1 AMY2B ANAPC7 ANKMY1 ANKMY2 ANKRD37 ANKRD53 ANOS1 ANTKMT AP4S1 APOBEC3F ARHGAP20 ARHGEF38 ARHGEF39 ARMCX6 ARSD ATAD2B ATG16L2 ATL3 ATP23 ATRIP BAX BBIP1 BCAP31 BCAT2 BCL7A BOK BORA BORCS6 BRME1 BTBD19 BTBD2 BTD C19orf25 C19orf53 C1orf53 C2orf66 C3orf52 C4orf46 C5orf24 CABP4 CACNA1D CARD9 CASP5 CASP6 CCDC71 CCDC85C CCDC87 CCL17 CCL5 CCM2 CCNJL CD7 CDK2 CDKN1B CDKN2AIP CDR2 CDT1 CEP43 CHIC1 CHRNA1 CHST14 CIAPIN1 CKMT1A CNFN CNIH2 COA4 COPS9 CPT1B CR1L CRACD CRCP CRLF1 CTSZ CTU2 CWF19L2 CXCL10 CYGB CYP2R1 DCAF6 DCAKD DCBLD2 DCUN1D4 DDX54 DENND11 DENND2D DHX32 DMAC1 DNAJC2 DOP1B DPP9 DUSP12 DVL1 DYNLT3 EAPP EDC3 EEF1AKMT3 EIF1AX EIF4E2 EME1 EOGT EPC1 EPG5 EPHA4 EPHB3 ERBB4 EXO5 FA2H FAM107A FAM114A1 FAM89A FAP FASTKD2 FBXL17 FCAR FCRLB FHOD1 FOLH1 FRMD6 FXR1 GAREM2 GASK1B GBP5 GCDH GCLC GDPD1 GJA3 GLOD5 GLYCTK GNA12 GNL3 GOLPH3L GPSM3 GRAMD1A GRPEL1 GSKIP GSPT2 HACD4 HACE1 HAGH HGH1 HNF4G HOXB1 HPF1 HS2ST1 HS3ST2 HSBP1L1 HSD11B2 HSD17B2 HSD17B7 HSPA12A HTR3B IARS2 IFT38 INPP5A INSIG2 ITGB2 IVD KANSL2 KAZN KCNK6 KCNQ4 KCNQ5 KCTD21 KDM2B KIF17 KIF23 KIFC3 KIRREL1 KLF16 KLHDC3 KLHL20 KLHL26 KLRD1 KNOP1 KNSTRN KRIT1 LANCL3 LAT2 LBR LIMS1 LIPE LIX1L LRIG1 LRRC14 LRRC3 LRRC37A2 LRRC57 LSM4 LZTR1 MAPK10 MAPKAPK3 MBD3 MBD4 MBD5 MCCC1 MCEE MCUB MED17 MEIG1 MGAT4A MGLL MGMT MIMS2 MKX MOCS1 MORC4 MPHOSPH8 MRM3 MRPL14 MRPL15 MRPL23 MRPL30 MRPL39 MRPL52 MRPS35 MRTO4 MSRA MSRB3 MTCL2 MYL11 NAT10 NDUFA5 NEDD4 NEXN NFATC4 NFKBIB NICOL1 NIFK NLK NR2C2 NSUN5 NUAK2 NUB1 NUDT7 NWD2 OLR1 ORC5 OSBP2 OSBPL10 OSBPL11 OSR1 OSR2 OTUB2 PAQR3 PARP8 PBDC1 PBK PBXIP1 PCDHGA10 PCDHGA5 PCNA PDK2 PDXP PECAM1 PELI1 PEX6 PHACTR2 PHGDH PIK3R4 PKP2 PKP4 PLA2G15 PLIN4 PNCK POU2AF3 POU6F1 PPHLN1 PPIF PPM1A PPM1M PPP1R12A PPP1R3C PRIM1 PRPF31 PRR22 PTGES2 PTOV1 PYGB RAB32 RAD52 RAET1E RALA RAP1GAP2 RASA3 RASSF7 RBBP4 RBM3 RDH12 RER1 RGL1 RIMS2 RIN1 RIPOR2 RNASEL RNF44 RPF1 RPL31 RPL39L RPP30 RPP40 RPS7 RRAGC RRN3 RRP15 RRP1B RSRC1 RUNDC3A S100A12 SAAL1 SCAND1 SCFD1 SDF2 SDS SELL SENP5 SERPINI2 SGPP1 SHARPIN SHFL SINHCAF SKI SLAIN1 SLAMF7 SLBP SLC12A8 SLC23A2 SLC25A10 SLC25A18 SLC25A21 SLC25A34 SLC2A4 SLC35F2 SLC45A4 SLC50A1 SLC9A4 SLIT2 SLX9 SMCR8 SMUG1 SNX11 SNX30 SP140 SPHK2 SPRYD7 SRP68 SRSF4 STARD4 STARD7 STK16 STRAP STX19 SULF2 SULT1E1 SUN2 SWSAP1 SYDE1 SYNPO2 TAF1D TAPT1 TARS3 TBK1 TCHP TCTA TENT2 TENT4A TENT5C TERF1 TGM3 THEMIS2 THSD4 THTPA TICAM1 TIMM44 TIMM50 TIMM8A TINCR TLE4 TM2D2 TMCC2 TMED1 TMEM135 TMEM158 TMEM168 TMEM216 TMEM266 TMEM38A TMPRSS11B TNFAIP6 TNFSF14 TOMM5 TRIM39 TRPV4 TSPAN31 TSPO TTLL1 TWIST1 TXNDC16 UBE2E3 ULBP1 USP15 UTP6 VAT1 VCF2 VGLL4 VPS41 VTI1B WDPCP WDR31 WDR82 YARS2 YJU2 ZBP1 ZBTB12 ZBTB3 ZBTB47 ZBTB8A ZBTB9 ZCCHC17 ZDHHC17 ZDHHC23 ZFAND2B ZFHX2 ZNF124 ZNF17 ZNF22 ZNF221 ZNF254 ZNF257 ZNF275 ZNF32 ZNF488 ZNF610 ZNF622 ZNF627 ZNF775
Column: pone.0118286.s008.xlsx-Viral_differential_response-geneName
Caption: nominally significant difference (p< 0.05) in viral infection response between asthmatic and non-asthmatic groups (**S6 Dataset**)  A list of 497 genes that showed marginally significant difference in viral induced gene expression changes between asthmatic between non-asthmatic ALI samples (nominal p <0.05).(XLSX)  Click here for additional data file

Genes (32): ACSBG1 ARHGAP18 C10orf95 C11orf16 C20orf96 C9orf72 CAB39L CACNG6 CAPS CCDC81 CDC14A CIBAR1 CRY2 DNAAF4 DNAH6 DTHD1 ERBB4 HHLA2 IQCH KCNRG KIF9 MAP3K19 OSBPL6 PPIL6 SRGAP3 STK33 STOX1 TAF6L TCP11L2 TFDP1 USP2 XPNPEP3
Column: pone.0118286.s005.xlsx-Proud_Study_Comparison-Proud__ALI_Common_Downregulted_gene_list
Caption: upregulated genes in the Proud study. The overlap is 61 genes (p = 2.2e-28) (**S3 Dataset**)  Lists of RV-A16 responsive genes that are overlapped between in vitro HAECs from the current study and in vivo nasal scrapings reported in the Proud study.(XLSX)  Click here for additional data file

Genes (60): AIM2 ATF3 ATP10A BATF2 CD274 CLEC2D CXCL10 CXCL11 CXCL9 DDX60 DDX60L DHX58 EDN1 EPSTI1 FZD5 GBP1 GBP4 GBP5 GTPBP1 HDX HELZ2 HTR2B ICAM1 IFIH1 IFIT1 IFIT2 IFIT3 IL18BP IL1A IL1RN IRF7 ISG15 ISG20 LAMP3 MLKL MMP13 MX2 NAMPT NCF1 NOS2 OAS2 OAS3 OASL PLAUR PMAIP1 PML RASGRP3 RIGI RSAD2 SAMD9L SERPINB9 SOCS1 SOCS3 SP110 TAGAP TCIM TNFSF13B XAF1 ZBP1 ZFP36
Column: pone.0118286.s005.xlsx-Proud_Study_Comparison-Proud__ALI_Common_Downregulted_gene_list_1

Genes (31): BBS1 BBS12 C5AR1 CCDC30 CDHR3 CFAP96 CLGN CLK4 DNAAF11 DNAH11 DNAH12 DNAH6 DNAH7 DYNC2I1 ENKUR ERBB4 GDA KIAA0319 LAMA2 MAK PRSS12 SCML1 SEC14L5 SIRT5 SPAG17 SPEF2 TMEM17 TMEM67 TNFSF14 ZNF273 ZNF84
Column: pone.0118286.s007.xlsx-Sheet1-Th2_signature_in_lung_epithelial_brushings_Woodruff_2007_and_2009_DownRegulated_from_Curated_Expression_Signatures
Caption: signature generated in lung epithelial brushings as reported previously by Woodruff et al [24,25] (**S5 Dataset**)  Genes related to Th-2 signature or cilium function that have significant baseline differential expression between asthmatic and non-asthmatic ALI samples.(XLSX)  Click here for additional data file

Genes (1443): AASDHPPT ABCC5 ABCE1 ABHD10 ABHD14B ABHD2 ABHD6 ABI2 ABITRAM ABTB2 ACACA ACAD10 ACBD7 ACE2 ACSBG1 ACSS1 ACVR1 ACVR2B ADAM8 ADAR ADCY4 ADGB ADGRA3 ADH1C ADH7 AGAP1 AGBL2 AGBL5 AGO1 AGPAT4 AGPS AGR2 AGTPBP1 AHCTF1 AHCYL2 AIM2 AK1 AK7 AK9 AKAP6 AKAP9 AKIRIN2 AKNA ALCAM ALDH18A1 ALDH1A1 ALDH3A1 ALDH3A2 ALDH3B1 ALDH5A1 ALKBH5 ALMS1 ALOX15 ALS2 AMOTL2 AMZ2 ANAPC1 ANAPC5 ANGPTL1 ANK3 ANKIB1 ANKMY1 ANKRD28 ANKRD42 ANKS1A ANKS6 ANKUB1 AP2A2 AP3M2 APH1B APOBEC3A APOBEC3B APOBEC3F APOBEC3G APOBEC4 APOL1 APOL2 APOL3 APOL6 APPL2 ARAP2 ARB2A ARHGAP18 ARHGAP35 ARHGEF28 ARIH2 ARL14 ARL17A ARL3 ARMC2 ARMC3 ARRB1 ARRDC3 ASXL1 ASXL2 ATF3 ATF5 ATG2B ATG9B ATP10A ATP2A2 ATP5IF1 ATP6V0A4 ATP6V0E2 ATR ATXN1 ATXN2 ATXN7 ATXN7L3B AZIN1 B3GNT5 B4GALT5 BAALC BACE1 BAK1 BANF1 BASP1 BATF2 BAZ1A BBC3 BBOF1 BBS1 BBS4 BBS5 BBS9 BCAS3 BCL2A1 BCL2L1 BCL2L14 BCL7A BCL9 BICC1 BIRC3 BLCAP BLTP3A BLTP3B BLZF1 BMAL2 BMPR2 BPNT2 BPTF BRCA1 BRD3OS BRIP1 BST2 BTBD3 BTBD9 BTN3A1 BTN3A3 C10orf95 C11orf16 C12orf76 C16orf46 C19orf44 C1GALT1 C1QTNF1 C1orf141 C1orf87 C20orf96 C21orf91 C22orf23 C2CD2L C2CD3 C2orf68 C2orf81 C3AR1 C3orf38 C5AR1 C6orf62 C7orf57 C9orf72 CAB39L CABCOCO1 CACHD1 CACNA1D CACNA1I CACNG6 CACYBP CALCOCO1 CALCOCO2 CALM1 CAPN7 CAPRIN1 CAPS CAPSL CASP10 CASP4 CASP7 CAT CBX4 CBX5 CBX7 CBY1 CC2D2A CCDC146 CCDC17 CCDC170 CCDC181 CCDC190 CCDC191 CCDC30 CCDC33 CCDC39 CCDC60 CCDC69 CCDC78 CCDC81 CCL20 CCL22 CCL5 CCN2 CCP110 CD164L2 CD24 CD274 CD38 CD4 CD47 CD55 CD59 CD68 CD83 CDC14A CDC14B CDC25B CDC42EP1 CDC42EP2 CDHR3 CDHR4 CDK13 CDK19 CDK4 CDON CDS1 CEACAM1 CENPF CEP126 CEP162 CEP170 CEP250 CEP290 CEP68 CEP97 CERK CERKL CERS4 CES2 CES4A CETN2 CFAP107 CFAP126 CFAP161 CFAP20 CFAP206 CFAP221 CFAP251 CFAP263 CFAP276 CFAP298 CFAP300 CFAP43 CFAP44 CFAP47 CFAP52 CFAP57 CFAP58 CFAP61 CFAP65 CFAP69 CFAP70 CFAP77 CFAP92 CFAP97 CFLAR CH25H CHD3 CHD4 CHKA CHST6 CHST9 CIBAR1 CIBAR2 CIDEB CIMAP3 CIMIP1 CIMIP2B CIPC CKAP4 CKAP5 CLASP1 CLCN3 CLDN9 CLEC2D CLEC7A CLIC4 CLIC6 CLMN CLN8 CLOCK CLTRN CLXN CMIP CMPK2 CMTM4 CMTR1 CMYA5 CNGA4 CNNM3 CNOT1 CNOT6 CNP CNTRL COXFA4L3 CPEB2 CPLANE1 CRACDL CREBL2 CRY2 CSF3 CSPP1 CSRNP1 CSTPP1 CTSC CTTNBP2NL CTXN1 CUL4B CX3CL1 CXCL10 CXCL11 CXCL16 CXCL9 CYB561A3 CYB5D1 CYB5R2 CYLD CYP2J2 CYP39A1 DAB2IP DAW1 DAZAP2 DCAF11 DCAF16 DCAF7 DCAF8 DCDC2B DCP1A DCTPP1 DDAH1 DDB2 DDHD2 DDIAS DDX24 DDX60 DDX60L DENND6B DHX32 DHX40 DHX57 DHX58 DICER1 DMTN DNAAF11 DNAAF19 DNAAF2 DNAAF4 DNAAF8 DNAH12 DNAH6 DNAI3 DNAI4 DNAI7 DNAJA4 DNAJC10 DNAJC16 DNAL1 DNAL4 DNASE1L1 DOCK8 DPAGT1 DRC1 DRC10 DRC2 DRC3 DRC5 DRC7 DRC8 DRC9 DSTYK DTD2 DTHD1 DTNA DTX3L DUOX2 DUOXA2 DUSP14 DUSP18 DUSP19 DUSP5 DYDC2 DYNC2H1 DYNC2I2 DYRK1B DYRK3 DZIP1 DZIP3 EBI3 ECH1 ECT2L EDARADD EDN1 EEF2K EEIG1 EFHB EFHC1 EFHC2 EGLN1 EHD1 EHD4 EIF2AK1 EIF2AK2 EIF2AK4 EIF2D EIF3A EIF3D EIF3L EIF4B EIF4EBP2 ELAVL1 ELL3 ELOVL7 ENAH ENDOD1 ENKUR ENO4 ENPP4 ENPP5 EP400 EPB41L4B EPHA2 EPN2 EPSTI1 ERBB4 ERCC1 ERCC4 EREG ERI3 ERICH3 ERICH5 ERLIN2 ETNK2 ETV7 EVI5 EXD2 EXOC3L4 EXOC5 EXPH5 EXT1 FADS1 FAM120AOS FAM135A FAM168B FAM216B FAM229B FAM81A FAM81B FAM86B1 FARP1 FAS FAXDC2 FBF1 FBXL13 FBXL20 FBXO15 FBXO25 FBXO36 FBXO6 FBXW2 FBXW8 FGD2 FGF2 FGFR2 FHOD1 FILIP1 FKBP1B FMO5 FMR1 FNDC3A FOSL2 FOXJ1 FOXP2 FRMD3 FRY FTO FUZ FXR1 FYTTD1 FZD3 FZD5 FZD6 G3BP2 GABARAP GALC GALM GALNT11 GALNT5 GAPVD1 GAS2L2 GAS7 GBP1 GBP2 GBP4 GBP5 GBP7 GCFC2 GCH1 GCLC GDAP2 GDE1 GET1 GFM2 GFOD2 GGA2 GIGYF2 GLB1L GLB1L2 GLE1 GLIS3 GLRX GMPR GNAQ GNB4 GNG12 GNL3L GOLPH3L GON4L GPD1L GPD2 GPR85 GPT2 GRAMD1B GRAMD2A GRIN3A GSE1 GSR GTF3C4 GTPBP1 GTPBP2 H2AZ2 H2BC21 HACD3 HACD4 HCAR2 HCAR3 HDAC5 HDAC9 HDLBP HDX HEATR5A HEATR5B HECTD1 HEG1 HELZ2 HERC5 HERC6 HES4 HESX1 HHLA2 HIPK1 HIVEP2 HK1 HK2 HLA-A HLA-E HLA-F HM13 HMGN3 HNF1B HNRNPUL1 HOATZ HPSE HS1BP3 HSH2D HSP90AB1 HSPA4L HSPBP1 HSPH1 HTR2B IAH1 IARS2 ICA1L ICAM1 ICMT ID1 ID2 IDO1 IFI16 IFI30 IFI35 IFI44 IFI44L IFI6 IFIH1 IFIT1 IFIT1B IFIT2 IFIT3 IFIT5 IFITM1 IFITM2 IFITM3 IFNB1 IFNL1 IFNL2 IFNL3 IFT140 IFT22 IFT46 IFT54 IFT56 IFT57 IFT74 IFT80 IFT81 IFTAP IGFBP4 IK IKBKE IL13RA1 IL17C IL18BP IL19 IL1A IL1RN IL23A IL36G IL4I1 IL5RA INTS10 IPO13 IPO5 IQCE IQCH IQCK IQSEC1 IQUB IRAK2 IRF1 IRF7 IRF9 ISCA1 ISG15 ISG20 ITPR2 ITSN1 IVD IVNS1ABP JADE1 JADE2 JAK1 JAK2 JUNB KANSL1L KATNAL1 KATNAL2 KAZN KCNE1 KCNJ16 KCNQ4 KCNRG KCTD12 KCTD18 KDELR3 KDM1B KDM5B KIAA0040 KIAA0232 KIAA0319 KIAA0753 KIAA0825 KIAA1143 KIAA1549 KIAA1671 KIF20A KIF24 KIF26B KIF27 KIF2A KIF3A KIF3B KIF6 KIF9 KLC4 KLF4 KLF6 KLHDC3 KLHDC7B KLHL12 KLHL13 KLHL24 KLHL6 KLK10 KLLN KPNA2 KPNA3 KPNA6 KRT24 KRT39 KRT6B KTN1 KYNU LAG3 LAMP3 LAP3 LARS1 LAS1L LCA5 LCA5L LDLRAD1 LDLRAD4 LGALS9 LGMN LIAT1 LIF LIFR LIG3 LIMS1 LMLN LMNTD1 LMO2 LNPEP LPAR6 LRIG1 LRP11 LRP2BP LRRC10B LRRC18 LRRC23 LRRC27 LRRC3 LRRC45 LRRC46 LRRC49 LRRC56 LRRIQ1 LRTOMT LY6E LY6G5C LYRM7 LZTFL1 MACF1 MAGI1 MAN1A1 MAP1A MAP1B MAP3K19 MAP3K2 MAP3K3 MAP6 MAP9 MAPK8IP1 MAPRE3 MARCKSL1 MARVELD2 MASTL MATCAP2 MATR3 MAVS MAZ MBNL2 MBTPS1 MCL1 MCM9 MCUB MDFIC MECP2 MEIS2 MEN1 MEPCE METTL16 MFSD6 MGAT3 MGAT5 MGST3 MIF4GD MIPEP MITF MKNK1 MLEC MLKL MLLT10 MLXIP MMACHC MMP13 MNS1 MOB3C MORF4L1 MORN2 MORN4 MORN5 MOV10 MPDZ MPHOSPH9 MRFAP1L1 MROH9 MRPL37 MRPL57 MRPS27 MRTFB MS4A8 MSH6 MSI2 MT2A MTDH MTF1 MTMR2 MTSS2 MTURN MX1 MX2 MXD1 MXI1 MYB MYCL MYD88 MYH10 MYL12A MYLK MYLK3 MZF1 N4BP1 NAA40 NAAA NAALADL2 NACC2 NAMPT NAP1L1 NAP1L4 NARS1 NAT1 NATD1 NBAS NBN NBPF1 NCAPD3 NCBP3 NCF1 NCKAP5L NCKIPSD NCOA7 NDUFA9 NDUFV3 NEBL NECTIN2 NEK1 NEK10 NEK4 NEK5 NELFCD NELFE NEURL3 NFE2L3 NFIA NFKBIA NFKBIZ NGRN NHLRC4 NHSL1 NIN NINJ1 NLRC5 NMI NOA1 NOS2 NOX1 NPHP1 NQO1 NRG2 NSD3 NSUN7 NT5C3A NT5DC1 NUB1 NUDT21 NUDT4 NUP153 NUPR1 NUTF2 NWD1 NYNRIN OAS1 OAS2 OAS3 OASL ODAD2 ODAD3 ODAD4 ODF2 OGFR OGT OLFML2A OPTN ORAI2 OSBP OSBPL1A OSBPL6 OSCP1 OVOL1 PAICS PAIP2B PAQR4 PAQR7 PARD3B PARP10 PARP12 PARP14 PARP4 PARP8 PARP9 PATL1 PCDH17 PCM1 PCMTD2 PCNX4 PCYOX1L PCYT1B PDCD1LG2 PDCD6IP PDE7A PDK2 PDK3 PDP1 PDP2 PDZD2 PDZD8 PEAK1 PELI1 PEX5 PEX6 PFN2 PGCKA1 PGPEP1 PHACTR4 PHB2 PHC1 PHEX PHF10 PHF7 PHLPP1 PHLPP2 PIERCE1 PIH1D2 PIK3AP1 PIK3R2 PITPNA PLA2G12A PLA2G4E PLAUR PLCB4 PLCE1 PLEK2 PLEKHA4 PLEKHB1 PLEKHO2 PLEKHS1 PLPP5 PLPPR3 PLSCR1 PLXNA2 PMAIP1 PML PMS2 PNMA1 PNPT1 POLE3 POLH POLR1C POLR2B POLR2I POU2F3 PPA1 PPARA PPIL6 PPM1H PPM1J PPM1K PPM1L PPME1 PPP1R7 PPP2R5D PPP4R3B PRDM2 PREPL PRH2 PRICKLE4 PRKAR1A PRKAR2A PRKD2 PRKRA PRKX PRMT5 PROM1 PROS1 PRPF8 PRPS1 PRRT3 PRSS12 PSD3 PSMA4 PSMA6 PSMB9 PTDSS1 PTGER2 PTGS2 PTPN21 PTPN4 PTPRR PUM2 PZP QKI RAB27B RAB36 RAB8B RABGAP1L RABL2A RABL2B RAD50 RAF1 RALGAPA2 RALGPS1 RAPGEF5 RASGRP3 RAVER1 RB1CC1 RBBP4 RBBP9 RBCK1 RBL2 RBM11 RBM12 RBM14 RBM24 RBM27 RBMS2 RBMX RBPJ RCAN3 REEP1 REEP2 REEP6 RELB REPS2 RESF1 REV3L RFX2 RGS22 RHBDF2 RIBC1 RICTOR RIGI RIN2 RIPK1 RIPK2 RIPK3 RNF114 RNF130 RNF14 RNF19A RNF19B RNF213 RNF43 RNF44 RP1 RPGR RPGRIP1L RPL4 RPL5 RPP38 RPRD1B RPRD2 RPS6KA1 RRBP1 RSAD2 RSPH1 RSPH14 RSPH4A RTL10 RTN3 RTP4 RUBCN RUVBL1 SAMD15 SAMD9 SAMD9L SAMHD1 SANBR SAP30 SARAF SATB1 SAXO2 SAXO4 SBK1 SBNO1 SBNO2 SCAMP4 SCARB2 SCIN SEC63 SECTM1 SEMA3D SEMA4G SERBP1 SERINC5 SERPINB1 SERPINB7 SERPINB8 SERPINB9 SESN1 SETD6 SF3A1 SF3A3 SF3B2 SFPQ SFXN2 SFXN3 SH3D19 SHANK2 SHFL SHROOM3 SIDT1 SINHCAF SIRT2 SIX4 SKP2 SLAIN2 SLC15A3 SLC16A1 SLC16A4 SLC22A23 SLC23A2 SLC25A28 SLC25A36 SLC26A2 SLC26A9 SLC27A1 SLC27A2 SLC28A3 SLC29A1 SLC35E2B SLC46A1 SLC46A3 SLC4A8 SLC5A3 SLC7A6 SLFN13 SLFN5 SMAD5 SMAP2 SMARCA2 SMARCC1 SMCHD1 SMYD2 SMYD5 SNAP29 SNTN SNX29 SNX5 SNX6 SOCS1 SOCS3 SOCS7 SOD2 SORT1 SOX2 SP100 SP110 SP140L SPA17 SPACA9 SPAG1 SPAG6 SPAG8 SPATA17 SPATA18 SPATA33 SPATA6 SPATS2L SPEF1 SPG11 SPICE1 SPMIP6 SPR SPRR2F SQLE SQOR SRD5A2 SRGAP3 SRP9 SRSF8 SSB SSRP1 ST13 ST6GALNAC2 ST6GALNAC6 STARD4 STARD5 STAT1 STAT2 STEAP3 STK33 STK36 STK38 STOML3 STOX1 STPG1 STRBP STS STX11 STX2 SUDS3 SUPT16H SUPT7L SVEP1 SYBU SYNGAP1 TAF6L TAGAP TAP1 TAP2 TBC1D1 TBC1D20 TCF7 TCIM TCP11L2 TCTN1 TCTN2 TDRD7 TEKT4 TENT5A TET2 TEX2 TEX26 TEX261 TFDP1 TFDP2 TGFBR2 TGM1 THADA THEMIS2 THSD1 THYN1 TICAM1 TIMP4 TINF2 TIPE1 TLCD2 TLK2 TLR2 TLR3 TMC5 TMCC2 TMEM106A TMEM131 TMEM138 TMEM140 TMEM143 TMEM171 TMEM212 TMEM231 TMEM232 TMEM254 TMEM268 TMEM63C TMEM67 TMEM92 TMT1A TMTC3 TMX1 TNF TNFAIP2 TNFAIP3 TNFRSF10A TNFRSF19 TNFSF10 TNFSF13B TNIP1 TNIP3 TOGARAM1 TOMM20 TOMM34 TOP1 TOP2B TOR1B TP53BP1 TP53INP1 TP73 TPGS2 TPPP3 TPR TPRG1L TPST2 TRAFD1 TRAK1 TRANK1 TRAPPC8 TRERF1 TREX1 TRIB2 TRIM14 TRIM21 TRIM22 TRIM25 TRIM26 TRIM37 TRIM38 TRIM5 TRIM55 TRUB2 TSHZ1 TSPOAP1 TSPYL1 TSPYL4 TSPYL5 TTBK2 TTC29 TTC3 TTC39A TTC39B TTC39C TTC8 TTLL1 TTLL5 TTLL7 TUB TUBA1A TUBA4B TUBB4B TULP3 TUT4 TXLNA TXNDC12 TYMP UACA UBA6 UBA7 UBAC1 UBALD2 UBAP2 UBE2L6 UBE4B UBTD1 UBXN10 UCP2 UFC1 UHMK1 ULK4 UNC119B USP10 USP13 USP15 USP18 USP2 USP51 UTP25 VAT1 VAV3 VCAN VCF2 VEGFB VEPH1 VGLL4 VPS13A VPS26B VSTM2L VTCN1 VWA3B WARS1 WASHC4 WDR19 WDR26 WDR35 WDR38 WDR47 WDR49 WDR54 WDR5B WLS WNK1 WNT7B XAF1 XDH XPNPEP1 XPNPEP3 XPO7 XRN1 XRRA1 YBX3 YPEL2 ZBED4 ZBP1 ZBTB18 ZBTB4 ZBTB44 ZC2HC1A ZC2HC1C ZC3H12C ZC3H14 ZC3H6 ZC3HAV1 ZC3HAV1L ZCCHC2 ZDHHC1 ZFHX2 ZFHX3 ZFP36 ZFP90 ZFYVE26 ZHX3 ZKSCAN1 ZMAT3 ZMYM2 ZMYM3 ZMYND10 ZMYND12 ZNF107 ZNF146 ZNF229 ZNF264 ZNF3 ZNF318 ZNF33A ZNF33B ZNF395 ZNF398 ZNF440 ZNF474 ZNF609 ZNF618 ZNF652 ZNF664 ZNF692 ZNF70 ZNF704 ZNFX1
Column: pone.0118286.s003.xlsx-Viral_responsive_gene_list-rsq_symbol
Caption: correlation with viral infection (FDR q-value ≤ 1%), among which 457 were up-regulated (see **S1 Dataset**)  A list of 1485 genes whose expression changes are strongly correlated with viral infection.(XLSX)  Click here for additional data file

Paper: PMC4338293 (part 2 of 2)
